Paper: PMC3969041
Source: Rummagene, which extracts columns of genes from supplementary tables. Genes are given as human symbols even where the study used another organism, and not in the table's order.

Column: molcell-37-3-213-4.pdf-3-Target
Genes (5): GRB10 CCNL1 KIT TAF9B NLK
